Paper: PMC3232060
Source: Rummagene, which extracts columns of genes from supplementary tables. Genes are given as human symbols even where the study used another organism, and not in the table's order.

Column: v1.xml-Table_1-Swine
Genes (5): C5 C3 C2 SLC10A4 C4A
